Paper: PMC8527504
Source: Rummagene, which extracts columns of genes from supplementary tables. Genes are given as human symbols even where the study used another organism, and not in the table's order.

Column: jkab296.nxml--Gene
Caption: score (19.33) was obtained from 1000 cvl cycle calculations (Figure 2A). As shown in **Table 5**  The prognosis of pancreatic cancer relevant genes and clinical factorsGene featuresFABP6REG4MALKIF19CCKFER1L6SFTPA2GSTM1MUC17UPK1BHEPACAM2TNNT2NLRP2G6PC2KLK8Clinic featuresPathologic_NNew tumorTargeted molecular therapy
Genes (24): REG4, HTR3A, FCRL5, FABP6, DNAH3, RFX6, KCNMB2, FCGR3B, CCK, ALKAL1, TRHDE, LUZP2, CTSG, TF, DMRTC1B, FER1L6, TMEM63C, CD177, LRRC24, EGF, CDH19, KIF19, ST18, MAL

Column: jkab296.nxml--Gene_1
Genes (23): PSAPL1, CUZD1, UPK1B, MMP3, MUC17, SVOP, CALY, CCDC141, CRYBA2, PI16, G6PC2, GSTM1, SFTPA2, BIRC7, KCNJ3, KLK8, NLRP2, HBA1, TNNT2, NXF3, FPR2, NEUROD1, HEPACAM2

Column: jkab296.nxml--Features
Genes (15): GSTM1, KLK8, G6PC2, MAL, SFTPA2, MUC17, HEPACAM2, NLRP2, CCK, FABP6, UPK1B, FER1L6, TNNT2, KIF19, REG4
